Paper: PMC4241695
Gene lists read by software from the paper's tables and supplementary files (Rummagene). Names were converted to human gene symbols, whatever the organism studied; row order is not kept.

Column: BN2014-876416.nxml--Participants
Caption: and CMIA [29]. The clinical and demographic data for all subjects is presented in **Table 1**  Clinical data of all participantsT1T2T3T4T5T6T7T8T9T10C1C2C3C4C5C6C7C8C9C10
Genes (11): C12orf57 C2 C3 C4A C5 C6 C7 C9 CD1A CD4 SLC25A5
